Source: Rummagene, which extracts columns of genes from supplementary tables. Genes are given as human symbols even where the study used another organism, and not in the table's order.

Genes (24): AR, CFD, CHEK1, CTSS, CXCR1, F10, KCNH2, KCNQ1, NPY5R, PARP1, PDCD4, PDE10A, PDE3A, PDE3B, PDE4D, PLK1, PLK2, PRKCA, PRKCD, PRKCE, PSMB5, PTGS2, SORD, TSPO
Column: APJCP-26-9-3203-s001.pdf-0-Common_name

Genes (28): ABL1, ADORA1, ADORA3, AKR1B1, AURKB, CDK9, CHRNA7, CMA1, CTRC, CTSL, DRD4, EGFR, ELANE, FAP, KDR, MAPK14, MCL1, MET, MMP1, MMP8, MMP9, PIK3CD, PRKCQ, PTK2, PTPN1, RPS6KA3, SRC, TYK2
Column: APJCP-26-9-3203-s001.pdf-1-MKNK2

Genes (15): ALDH3A1, APP, CAPN1, CAPN2, CDK1, CRBN, CTSB, CXCR2, GABRA1, GABRG2, GCK, GRM4, GRM5, P2RX7, PFKFB3
Column: APJCP-26-9-3203-s001.pdf-2-FNTA_FNTB

Genes (17): ABCG2, BRCA1, CCND1, CDKN2A, EGFR, ERBB4, ESR1, FGFR2, IGF1, MAP3K1, MRTFA, MYC, PTHLH, TERT, TNF, TP53, VEGFA
Column: APJCP-26-9-3203-s001.pdf-3-Unnamed_1

Genes (17): ABCB1, AKT1, CD274, CDKN2B, CTNNB1, CXCL8, ERBB2, HIF1A, IL10, IL1B, IL6, KLF4, NFKB1, PTEN, STAT3, TGFB1, TLR4
Column: APJCP-26-9-3203-s001.pdf-4-Unnamed_1

Genes (15): APOE, AR, BDNF, CDH1, CXCR4, IFNG, IL17A, JAK2, KRAS, MAPK1, MMP9, MTOR, NFE2L2, PPARG, TGFBR2
Column: APJCP-26-9-3203-s001.pdf-5-TCF7L2

Genes (20): ADIPOQ, BCL2, CD44, CDKN1A, CXCL12, EZH2, GSK3B, HLA-G, HMOX1, IGF1R, ITGB1, KIT, LEP, MET, NOS3, NOTCH1, PIK3CA, PTGS2, SIRT1, YAP1
Column: APJCP-26-9-3203-s001.pdf-6-Unnamed_1

Genes (14): ATM, BIRC5, CCL2, FGF2, HGF, MAPK14, MAPK3, MDM2, MMP2, PTK2, RELA, RUNX1, SERPINE1, TP63
Column: APJCP-26-9-3203-s001.pdf-7-ACE

Genes (15): APC, CAV1, CCR5, CTLA4, EGF, FOXM1, FOXO3, GJA1, ICAM1, LDOC1, MAPT, POU5F1, SOX2, SPP1, TWIST1
Column: APJCP-26-9-3203-s001.pdf-8-Unnamed_1

Genes (17): APP, BMI1, CDKN1B, DNMT1, FOXP3, HMGB1, IDO1, JUN, KDR, LGALS3, LMNA, LRRK2, PROM1, RAC1, RHOA, RUNX2, TNFSF10
Column: APJCP-26-9-3203-s001.pdf-9-Unnamed_1

Genes (21): AGER, BCL2L1, CCL5, DKK1, DNMT3B, EPAS1, ESR2, FAS, FOXO1, IGF2, MMP1, PARP1, RB1, SMAD2, SMAD3, SMAD4, SOX9, SP1, TET2, TIMP1, WNT5A
Column: APJCP-26-9-3203-s001.pdf-10-Unnamed_1

Genes (18): ALDH1A1, BAX, BMP2, CASP3, COL1A1, FLT1, FN1, GLI1, HSPA5, IL18, ITGB3, MIF, PDCD1, PKM, PRKCA, SHH, SRC, ZEB1
Column: APJCP-26-9-3203-s001.pdf-11-Unnamed_1

Genes (18): ADRB2, AGTR1, AURKA, BMP4, CD24, E2F1, ITGAV, KDM1A, LEPR, MAPK8, MCL1, MKI67, MUC1, NES, PLK1, SLC6A4, SOD1, SOD2
Column: APJCP-26-9-3203-s001.pdf-12-Unnamed_1

Genes (20): BSG, CDK4, CYP19A1, DCLK1, EWSR1, FGFR1, GHRL, HMGA2, IGFBP3, MGMT, NANOG, NF1, NOS2, POSTN, SLC2A1, SNCA, STAT1, TLR9, TNFRSF11B, VCAM1
Column: APJCP-26-9-3203-s001.pdf-13-AHR

Genes (20): APEX1, BMP7, CASP8, CDK1, CFTR, DICER1, EDN1, F3, HDAC1, IL4, ITGA5, NRG1, NRP1, PIN1, RAD51, RET, STK11, TLR2, TP73, WWTR1
Column: APJCP-26-9-3203-s001.pdf-14-Unnamed_1

Genes (17): ABL1, BECN1, CEBPA, CHEK1, CHI3L1, DRD2, FASLG, GJB2, HLA-A, HLA-B, INSR, MSH2, NAMPT, NTN1, OGG1, SCN5A, TLR3
Column: APJCP-26-9-3203-s001.pdf-15-Unnamed_1

Genes (15): CCN2, CXCL10, ELAVL1, GATA3, GRN, HDAC6, HSPB1, ITGA6, KRT19, MMP14, NGFR, NLRP3, NOTCH3, PLAUR, WNT1
Column: APJCP-26-9-3203-s001.pdf-16-Unnamed_1

Genes (17): ANXA2, CD4, CDC42, EGR1, EPCAM, ERBB3, FBXW7, FLT3, HSP90AA1, PIK3R1, PPARA, PRKAA1, PRKN, ROCK1, TGM2, VIM, VWF
Column: APJCP-26-9-3203-s001.pdf-17-Unnamed_1

Genes (13): CEBPB, FGF19, INS, ITPR1, MCAM, PLAU, PRNP, RASSF1, SNAI1, SNAI2, SQSTM1, TGFBR1, XIAP
Column: APJCP-26-9-3203-s001.pdf-18-RUNX3

Genes (17): ABCC1, ADAM17, CD34, EZR, FGFR3, HMGA1, IDH1, JAG1, MECP2, OPRM1, PARK7, PPARGC1A, PRKDC, PTPN11, SOCS1, SOCS3, TOP2A
Column: APJCP-26-9-3203-s001.pdf-19-Unnamed_1

Genes (18): ACE2, APOA1, AXL, DNMT3A, H2AX, IL1RN, NGF, NOD2, NPM1, P2RX7, PDGFRA, PML, PRKCD, SELE, THY1, TIMP2, TP53BP1, YBX1
Column: APJCP-26-9-3203-s001.pdf-20-CA9

Genes (16): ARID1A, CCNE1, CDH2, CXCL1, EPHA2, ETS1, GNAS, GPER1, LGR5, LIN28A, MMP13, MYD88, NT5E, S100A4, SKP2, SLC9A1
Column: APJCP-26-9-3203-s001.pdf-21-KL

Genes (18): ACKR3, ANXA1, C3, EPO, F2R, FMR1, HBB, HDAC2, IL15, KMT2A, LGALS1, PIK3CG, PRL, SPARC, STAT5A, STMN1, TARDBP, XRCC6
Column: APJCP-26-9-3203-s001.pdf-22-ALDH2

Genes (15): CAT, CFH, CSNK2A1, ENG, EREG, GDF15, KRT18, LDHA, PCNA, PDGFRB, RPS6KB1, SPHK1, TNFRSF10B, TNFRSF1A, YY1
Column: APJCP-26-9-3203-s001.pdf-23-Unnamed_1

Genes (20): ANGPT1, APOB, CCR7, CDK6, CYP2C9, F8, FOXA1, HAVCR2, HTT, ID1, IGFBP2, ITGA2, SERPINF1, SIRT3, STAT5B, TET1, TNC, VHL, WNT3A, WWOX
Column: APJCP-26-9-3203-s001.pdf-24-CCN1

Genes (16): ADAM12, CALR, CCR2, DPP4, EPOR, FOXQ1, IL2RA, IL6R, NDRG1, PTX3, REST, SMARCA4, TAB2, TNFRSF1B, UCHL1, ZEB2
Column: APJCP-26-9-3203-s001.pdf-25-Unnamed_1

Genes (15): ATF3, BMP6, CALCA, CD40LG, CTCF, GATA4, KEAP1, LOX, PTPN1, RARB, SHC1, THBS1, TNFAIP3, TNFRSF11A, WRN
Column: APJCP-26-9-3203-s001.pdf-26-PDGFB

Genes (19): ADAR, ADM, CAMP, CREBBP, CTH, DCN, FANCD2, IL13, MAOA, MME, NCAM1, PAX6, PGF, PRKACA, RHOC, RXRA, SUMO1, TACR1, TGFB3
Column: APJCP-26-9-3203-s001.pdf-27-Unnamed_1

Genes (18): BAD, BGLAP, CASP9, CTNND1, CXCR2, DAPK1, IKBKB, KLF5, KRT5, MAP1LC3A, NOTCH2, NTRK2, ORAI1, PPIA, RARA, SFRP1, SLC5A5, TGFB2
Column: APJCP-26-9-3203-s001.pdf-28-CDH5

Genes (18): AGO2, ESRRA, FOXC1, FUS, HSPA4, HSPA8, IGFBP5, IL27, ILK, PAWR, PHB1, PIM1, S100B, SMAD7, TFRC, TNFSF13B, TSC2, YWHAZ
Column: APJCP-26-9-3203-s001.pdf-29-FYN

Genes (14): CCND2, CDX2, DIABLO, GDNF, GLO1, IFNB1, IL12B, MAP2K1, NR5A2, PPP2CA, SALL4, TGFBI, VTCN1, XRCC4
Column: APJCP-26-9-3203-s001.pdf-30-Unnamed_1

Genes (19): ABCC2, ADIPOR1, BID, CD47, ENPP2, FGF21, FGF4, FLI1, FOXP1, GATA1, ITGB2, PRMT5, PTCH1, SCD, SELP, TAC1, THRB, TRAF6, TXN
Column: APJCP-26-9-3203-s001.pdf-31-G6PD

Genes (18): BMPR2, BTK, CBS, CD276, CDK5, EPHB4, GDF2, HK2, IL11, IRS2, KAT2B, NF2, NODAL, NOTCH4, NOX4, OSM, POLG, PTPRC
Column: APJCP-26-9-3203-s001.pdf-32-IL12A

Genes (14): ALPL, CYBB, DLL4, GREM1, GZMB, HES1, HOXA9, HSPD1, KITLG, LYN, NUCLEOLIN, PTPA, TRPM7, TRPV4
Column: APJCP-26-9-3203-s001.pdf-33-Unnamed_1

Genes (14): AQP3, CCL20, CDKN1C, CXCR3, DKK3, FGF1, IKBKG, IL7, PADI4, PDPN, PITX2, PKD1, PROCR, UCP2
Column: APJCP-26-9-3203-s001.pdf-34-Unnamed_1

Genes (21): APLN, ATF4, CHUK, COL1A2, CYLD, EHMT2, ELANE, FOXA2, IL4R, INHBA, IQGAP1, KRT8, MACC1, MAP1LC3B, RACK1, SATB2, STC1, TNFRSF10A, TUG1, VCAN, VTN
Column: APJCP-26-9-3203-s001.pdf-35-Unnamed_1

Genes (15): A2M, CD9, COMP, DDX3X, F11R, IGF2BP2, IL1R1, KCNMA1, KLF6, LIF, PPARD, TBX3, TSLP, TSPO, USP7
Column: APJCP-26-9-3203-s001.pdf-36-Unnamed_1

Genes (17): ARRB1, ATXN3, BIRC2, BUB1B, COL3A1, DLK1, FUT4, GAS6, HDAC4, HOXA10, KAT5, MAP3K7, MDK, NR1H3, NUMB, UHRF1, ZNF703
Column: APJCP-26-9-3203-s001.pdf-37-TRIM28

Genes (17): ANGPTL4, EFEMP1, ERN1, FAP, HDAC8, IL37, ITGA3, KMT2D, LOXL2, NR1H4, PFKFB3, PRDX2, SOD3, TBK1, TCF4, TEK, TFAP2A
Column: APJCP-26-9-3203-s001.pdf-38-Unnamed_1

Genes (17): ALOX12, ATRX, CGA, CPT1A, DROSHA, FANCA, FOXC2, GJB1, IL32, IL6ST, LGALS9, MSI1, NFATC2, RELB, SF3B1, SOX11, TRAF4
Column: APJCP-26-9-3203-s001.pdf-39-MAP3K5

Genes (23): AQP5, AXIN1, C5, CCL3, CD200, CTSL, CUL3, CXCR1, FTL, GATA2, HSP90AB1, IGFBP7, IRAK1, KDM6A, LIN28B, NFATC1, PELP1, PER2, PTN, RAB5A, ROBO1, S1PR1, TRIB3
Column: APJCP-26-9-3203-s001.pdf-40-Unnamed_1

Genes (19): ACTA2, ACVR1, CDC25C, CSK, ELK1, ESRRG, GNL3, ID2, IL24, IL5, ITGA4, KIF11, LGALS3BP, LRIG1, NEDD9, NR4A2, PODXL, TLR5, USP22
Column: APJCP-26-9-3203-s001.pdf-41-CSF3

Genes (21): ABCC4, ANO1, APAF1, BAG3, BIRC3, CCN4, DMBT1, EFNB2, FTH1, GLI3, HMMR, INPPL1, LRP6, MVP, PAX8, PF4, SETDB1, SIRT2, TNFSF13, TSC1, ULK1
Column: APJCP-26-9-3203-s001.pdf-42-Unnamed_1

Genes (17): ANXA3, BBC3, CARM1, CXCL5, E2F3, FHL2, MBD2, PIWIL2, ROR1, SEMA3A, SIRT7, SRA1, SRSF2, TAP1, TCF3, THRA, TIAM1
Column: APJCP-26-9-3203-s001.pdf-43-MIR146B

Genes (19): ATG16L1, BNIP3, CD63, CD99, CXCL9, DHX9, HAX1, HDAC9, HOXB4, KDM6B, LIFR, MS4A1, NOD1, NUP98, PROX1, PTPN2, RAPGEF3, SFRP2, TGFBR3
Column: APJCP-26-9-3203-s001.pdf-44-SMYD3

Genes (19): ADORA3, ANPEP, ATG5, BMAL1, CXADR, GLUD1, GMNN, IGF2BP1, IHH, INHA, LATS1, LILRB1, MAPK9, PDGFA, PRKAB1, PSME3, PTGER2, SDCBP, WIF1
Column: APJCP-26-9-3203-s001.pdf-45-Unnamed_1

Genes (19): ACTN1, AMOT, CCL21, CCR6, CHD4, ETS2, FABP7, GATA6, ITGAL, KCNH1, KLF2, MSI2, NTRK3, PDCD6IP, PIEZO1, RAB7A, REL, SENP1, VCL
Column: APJCP-26-9-3203-s001.pdf-46-ADORA2B

Genes (19): ABCB5, ALDH1A3, C1QA, CDK8, CSPG4, ENAH, EPHB2, GFER, HCK, KAT2A, MSX1, PAK2, PSMD10, RBL2, SMO, SPOP, SRSF3, ZBTB16, ZNF217
Column: APJCP-26-9-3203-s001.pdf-47-Unnamed_1

Genes (18): ARHGDIA, CBFB, COL17A1, DDB2, GLS, GPR55, HDAC5, IL17RB, KRT14, METTL3, NEUROD1, RICTOR, RNF2, RNF8, RORC, SOX17, STC2, TUBA1A
Column: APJCP-26-9-3203-s001.pdf-48-Unnamed_1

Genes (16): BMPR1B, CENPA, DLL1, FANCC, FPR1, HAS2, HUWE1, INPP4B, LAMC2, MAP3K14, MAP3K8, ODC1, SEMA4D, SERPINB2, SLC2A3, SMURF2
Column: APJCP-26-9-3203-s001.pdf-49-LATS2

Genes (17): ADIPOR2, BHLHE40, CCNA1, CEBPD, CSNK1E, FBLN1, ISL1, MELK, NNMT, NOG, NTF3, PREX1, RAB27A, ROR2, S100A10, TRAP1, UGCG
Column: APJCP-26-9-3203-s001.pdf-50-PMAIP1

Genes (18): ACLY, ASIC1, BIK, CTAG1B, CTNNBIP1, GABARAP, H2AZ1, LAMB3, MTA2, NOS1AP, NR2F2, PCBP1, PPARGC1B, SKI, TAGLN, TBXT, TMSB4X, TRIM24
Column: APJCP-26-9-3203-s001.pdf-51-Unnamed_1

Genes (19): CCN3, CDCP1, COL10A1, E2F4, FZD7, ITGAX, LAMA3, MSR1, NTS, OLFM4, PIK3R2, PIWIL1, PRDX3, PRKAG2, SETD2, SP7, UBR5, WNT4, YES1
Column: APJCP-26-9-3203-s001.pdf-52-MAPKAPK2

Genes (15): CDH11, CDT1, CLDN6, DAB2IP, HDGF, IGFBP4, KDM4B, KMT2C, LPAR1, MSX2, PES1, RAD18, S1PR3, TEAD4, USP8
Column: APJCP-26-9-3203-s001.pdf-53-CLDN3

Genes (17): CXCL11, DGCR8, DVL1, GRK5, HEXIM1, HOXA5, ITGA9, JMJD6, LRP8, LTBP1, MACROH2A1, RAC2, SIPA1, SMAD6, TEAD1, TMPRSS4, ZFX
Column: APJCP-26-9-3203-s001.pdf-54-Unnamed_1

Genes (18): AGO1, CBX4, DEPTOR, E2F2, EPHA3, GJA3, HMGB2, HOXA1, HOXA11, IL3RA, KDM5A, OLIG2, PDK1, PFKM, PRKD3, RAD9A, RBL1, SPRY4
Column: APJCP-26-9-3203-s001.pdf-55-DOT1L

Genes (22): AHNAK, ASNS, BACE2, BRD7, CD109, CSH1, DHCR24, EFNB1, EPHA4, FERMT3, GDF11, LILRB2, MBNL1, MYOCD, PIGA, PTK7, SEMA3C, SLC34A2, SNRNP200, SOX5, TAB1, WWP2
Column: APJCP-26-9-3203-s001.pdf-56-BCAP31

Genes (20): CCR9, FOSB, GIT1, HVCN1, KAT7, KDM2A, KDM2B, LAMA1, MYBBP1A, PCLAF, PIP5K1C, PLXNB1, PTPRZ1, RCC1, SDHC, TET3, TRIM33, USP15, WNT2, YTHDF2
Column: APJCP-26-9-3203-s001.pdf-57-MIR675

Genes (20): ATAD3A, ATF5, BIRC6, CAVIN1, DYRK2, ELK3, ITGA7, KLF9, LMO4, LPAR2, MT-CO2, PALLD, PRDM14, PRMT6, RAB27B, SCO2, SEMA3F, SOX1, TNFRSF10D, WNT10B
Column: APJCP-26-9-3203-s001.pdf-58-MIR383

Genes (18): BMX, CD200R1, CORO1C, FBXO5, GPRC5A, HAS1, HIF3A, IBSP, JAG2, MAGED1, MT-ND3, NMI, NR2E1, PYGO2, SART3, TCF12, TRIM63, TWIST2
Column: APJCP-26-9-3203-s001.pdf-59-Unnamed_1

Genes (16): ACVR2B, DIO3, E2F5, MAML1, MAPK13, MTA3, PHLDA1, PHLPP2, PIWIL4, PTPRK, PUM2, RBFOX2, SCUBE2, SLC38A2, TBC1D4, WNT3
Column: APJCP-26-9-3203-s001.pdf-60-CDR1-AS

Genes (20): AKAP8, CERK, ESRRB, FANCL, FGF5, FOXD3, FXYD5, GPSM2, HOXC6, NFIC, PLK3, PPP1R9B, RSPO3, SIRT4, SMC4, SPRY1, STEAP1, TDO2, TRIM59, WNT11
Column: APJCP-26-9-3203-s001.pdf-61-Unnamed_1

Genes (18): ACBD3, BTC, CHST11, CXCL3, EIF1AX, ELF1, ERAS, FUT6, HOXA4, HOXC8, MAGEC1, PDLIM1, PELI1, RHOT1, SIX2, TRIM16, USP44, WNT5B
Column: APJCP-26-9-3203-s001.pdf-62-CBX7

Genes (13): BMP10, GAS7, IQGAP3, LCOR, NAP1L4, PLAC8, POU5F1B, SIK2, SLC38A1, TAOK1, TCIM, UBASH3B, ZNF423
Column: APJCP-26-9-3203-s001.pdf-63-ELOVL2

Genes (16): ARID3B, CTDSP1, DDX43, GDF3, GPM6B, IL17B, L3MBTL1, NEUROG2, NKX6-1, PCID2, PDE10A, PLP2, PRR11, STEAP2, TNS3, USP3
Column: APJCP-26-9-3203-s001.pdf-64-BRAT1

Genes (41): ABL1, ADAM17, ADORA2B, ADORA3, AR, AURKA, BACE2, CCNA1, CHEK1, CPT1A, CREBBP, CTSL, CXCR1, EGFR, ELANE, ESR2, FAP, FLT3, HDAC8, IDH1, ITGA4, KDM1A, KDR, MAPK1, MAPK14, MCL1, MET, MMP1, MMP9, PARP1, PFKFB3, PIK3CG, PLK1, PRKCA, PRKCD, PTGS2, PTK2, PTPN1, SMO, SRC, TSPO
Column: APJCP-26-9-3203-s001.pdf-66-Genes

Paper: PMC12862401
